Paper: PMC8576198
Gene lists read by software from the paper's tables and supplementary files (Rummagene). Names were converted to human gene symbols, whatever the organism studied; row order is not kept.

Column: fnins-15-752958.nxml--Gene_ID
Caption: sample was run in duplicate. The genes analyzed in Figure 1 are listed in **Table 1**  List of analyzed genesCRXPAX6PRKCBRAXRCVRNSIX3SIX6VSX2MAP2POU4F2POU4F1GFAP
Genes (12): VSX2 SIX6 RAX SIX3 POU4F2 MAP2 POU4F1 CRX RCVRN PRKCB GFAP PAX6
